Paper: PMC8580821
Gene lists read by software from the paper's tables and supplementary files (Rummagene). Names were converted to human gene symbols, whatever the organism studied; row order is not kept.

Column: 41586_2021_4052_MOESM4_ESM.xlsx-J_Phenotypic-Unnamed_5
Caption: (2100–1700 bc﻿) belonging to the Xiaohe horizon (Extended Data Table 1 and Supplementary Data **1A**)  Sample information, qpAdm modelling results and phenotypic traits of the studied individuals
Genes (11): ABCC11, ADH1B, APBA2, EDAR, HERC2, KITLG, LCT, MC1R, OCA2, SLC24A5, SLC45A2
